Source: Rummagene, which extracts columns of genes from supplementary tables. Genes are given as human symbols even where the study used another organism, and not in the table's order.

Genes (791): RBMS2 FNIP2 ZBTB7C PDE4A EMP1 ASIP ERRFI1 GNRH1 CDC42EP3 KLHL15 OASL FST TMEM217 COL8A2 SLC4A7 PIMREG PNRC1 PEX5L TSHZ3 ZDHHC4 ESCO2 CUL4B OSGIN1 HLA-DQB2 UCHL1 OSBPL11 C1orf115 SGSH DHCR24 TUBA3D ACSM1 SHCBP1 PCDHGA10 TRIM22 NPR1 C7 EPYC ZBTB45 PCDHGC3 INSIG2 MTFP1 GPSM1 MAOB MFHAS1 TP53I11 PCDHGB3 TMSB15A PCDHGB5 POPDC2 CRYGC TOP1 ATP8B1 MYH9 RHOU CRIP2 ASAP2 PLEKHG1 RAMP1 CTBS TBC1D22B IMP3 CDC7 CRADD SERPINA1 PCDHGA6 HSPB3 TMEM220 PRDM15 GRHPR PDE8A C2CD2 RDH10 SERTAD2 EGLN3 DHRS9 COL7A1 DCHS1 TMEM35A NFATC2 ABO PLEK2 NOS2 SPRY4 PCDHGA1 ZNF385A BST2 ST3GAL1 KIAA1217 CCDC13 NAB2 TRIM62 MYO7A CHRNA9 CXCR4 HIVEP1 NOL3 ANKRD28 CILP RBM47 HILPDA PITPNA TNFAIP3 PCDHGA9 SLC6A6 CRYGD KLF5 UACA AVPI1 PTX3 P2RX7 MXRA8 SLCO4C1 NIBAN1 ARHGAP39 AZGP1 CYP3A4 GNG2 LRIG1 CRIPTO MPP1 SFMBT2 SLC25A1 SMPD3 ATF3 SLC29A2 CBR3 FILIP1L ARRDC3 PPP1R3C QPCT DEMA1 CBL FHL3 PRB3 PAWR KCNK1 LDHA CLEC4M THSD4 GCHFR HCN3 SERPINB9 BTG2 PPP1R12B BPHL RGPD2 ALDH1A2 CCDC68 CKB MAFG PPFIA2 HES6 OAZ3 MTNAP1 MYLIP CACNB4 TNFRSF19 RASSF4 PNLIP VWA3A KLRC4-KLRK1 LCT PKN3 RHBDD2 SLC1A3 NDE1 RAB11FIP4 SLC2A14 VWC2 P3H2 USP13 DUOXA2 RNF214 PRDX6 SHROOM3 PGA5 SERPINE1 SMIM1 AK4 SLC27A1 SIK3 WASHC1 ANO8 NFIB KLHL5 RBPMS EMILIN2 CDC42EP2 TOB1 BNIP3 DYSF NEDD9 EBPL PCDHGC4 TLE3 CXCL2 PKP2 PPM1J SELPLG NR1D1 ZNF707 PELI1 ZNF331 ARHGEF2 ZNF575 SCARA3 MCCC2 PLA2G4A ID1 PPA1 GRAMD1A ARHGAP23 ZFTA PPT2 ZNF574 NPIPB3 USP44 SPAG4 CYP3A7 BIN1 MICAL2 SLC2A1 TLCD2 ZNF578 EVPL HAP1 GPR146 GJA5 ANKRD18A APPL2 MAP3K8 ZNF431 KCTD15 SLC12A5 B4GALT5 VIT RTN1 CTTNBP2NL RFLNB LPIN1 BMP4 SCN3B GCAT MALL DDIT4 FAM86B2 DCLRE1A DYNC2I1 GLUL SYT5 PCDHGB6 PCDHGA8 STOM TSHZ2 METTL13 SLC38A1 LRRC37B CENPI IGFLR1 PCDHGA4 ZNF430 ESYT2 IFI44L TIMMDC1 CCN5 HLA-DRA CELSR3 RANBP6 HS3ST1 TSPAN4 NCALD GPT2 JUNB CHST1 ANKRD37 KCNIP2 P2RX6 LTBP4 HSD17B1 CYTH3 PEG10 ACKR3 SHC4 PTHLH FOXG1 RRAD CBLB SLC14A1 DNALI1 CCDC40 MKNK2 PRSS35 AKR7L ALOX5AP LRRC17 PDE7B PRND TMT1A CASK ZNF250 ELL2 WHAMM ABAT WLS ABCA10 PDXK TBC1D3F PCSK6 CD320 SLC7A5 ALAD VCL CCDC120 APOA1 TSC22D1 OOSP4B SLC2A3 KLRK1 IRF5 ZCCHC17 SOCS3 MATN2 ID3 SYDE2 ICAM3 ZNF469 STC1 FSIP1 PLEKHH2 CHRM1 SH3BGR PELI2 SLC46A2 KCTD12 L1CAM TNFRSF11B GNPDA1 MYO1G SLC13A4 NEXN CRTC2 TMEM52 CACNB1 HSD3B2 AURKB WFDC3 TMEM200B BABAM2 IGDCC3 CEBPD RBPMS2 FJX1 CCDC8 SHANK1 UCP2 KIF1A SPOCK3 MRPS26 ATP6V0D2 SRGN CIB4 MAP1S KLF4 ARHGAP33 DNAH10 THBS1 SOX4 ABL2 MAGED2 DUSP6 MUC4 DYNC1I1 FBXL13 BCL3 LGALS4 AEBP1 SERPINA5 HOOK2 ETS2 HRH1 ZNF597 DNHD1 FAM86B1 TUBB3 LSAMP DTNA TMEM120A MTNR1B PLIN4 PAK3 GRPEL1 DBNDD2 CST2 MOCOS MRPL39 RRS1 ARHGAP28 BARD1 TRANK1 HSD11B1 ABCA1 PCDHGA12 LDLRAD2 ABCC8 KLHL23 WASHC2A CBS TCF7 MXRA7 PER1 GADD45G PCDHGA7 WNT5A CYP3A7-CYP3A51P ARNT2 RNF182 TUBB4A PFKFB4 TRPC3 PGA3 PDPN THBS4 NQO1 ITGAX CXCL1 SSX2IP PMAIP1 PDE1B ACTN2 PGP MX2 SUN2 EDEM1 INHA PGAP2 SIK1 SAMD4A ZNF566 GDF15 PID1 SGMS2 CBR1 BGN CHAC1 PCK1 RFX3 RGS7 TNS3 ARHGEF17 ACOT4 SKIL KIAA1586 SNX18 CMKLR2 ANGPT2 ANKRD52 SPICE1 TP53TG3D APOBEC3G TGIF2 NRP2 MIMS1 IARS1 PROCR CLDN3 GDF7 GSDMB HS3ST3B1 RARRES2 NETO2 PPP3R1 LRRC8C FZD3 DKK3 SHISA2 NFKBIA NME1 SOCS2 GK5 CYP2E1 MEX3A LRATD1 SERPINA10 PDGFRL TPRG1 CRHBP GJA9 NPAS2 DUSP16 PORCN CIART NDRG4 ABLIM1 SSTR1 OLFML3 MMP14 CEACAM21 TAF1D CDHR4 CCKBR EFNB2 CRY1 CLEC1B TLR5 ID2 DOT1L RP1L1 HMGA1 PCDHGB2 CCN4 ACSL1 TRIB1 KIFC3 RIN2 ETHE1 SNAPC3 SYPL2 TPPP3 CCL20 PHLDB2 CTPS1 PI16 INPP5J DNPH1 CLN3 DSEL RIMS3 COL15A1 TSLP POFUT4 GLCCI1 NUDT7 SDC2 COL1A1 GFOD1 EGR2 ADGRV1 FAH CLDN11 RECK FKBP11 RGS2 CRISPLD2 DECR1 SLC39A5 MPHOSPH6 CLIP2 VTN NUDT19 SLC31A2 RSAD2 RUSC2 FABP6 RUNX2 APOO BHLHE41 ZSWIM6 FAT4 BIRC3 SMAD6 HIF3A SNAI2 DKC1 LRRC75B EPHA2 ARHGAP9 CREB5 SLC7A4 RAB20 CA5B LTA4H DUOXA1 BAHD1 RRAGC VGLL3 TKTL1 ZNF711 NKAIN1 IL17RD SALL2 ADRA1D BORCS5 COL1A2 JUP FYN ATIC ST8SIA5 GOLGA6L7 CYP1B1 GDNF SLC9A5 CYRIA CPOX PIK3C2B ZBTB39 SHISA3 NR4A2 SLC20A1 ITPKA COL8A1 PIGA SEMA4C FAM229B PLBD1 ALDH1A3 ZNF189 ZNF292 BICRA RBFOX1 L3MBTL1 ANXA1 PRICKLE2 ZBTB10 SPOCD1 AVPR1A CLEC12A OSR2 RCBTB1 UBE2C CDC14B SDF2L1 CIC SEC14L2 GCNA ADM MMP15 FLCN MYH11 CARHSP1 VWCE FBP1 NR4A1 HES1 GRIP2 GRAMD2A MEAF6 TMEM141 ITGB4 DNLZ SLC38A5 MGARP ITGA3 PTGES FBXO21 TNNI3 NHSL3 ACVRL1 DNM1 GJC1 DARS1 NRCAM CRX PODXL TBPL1 FGF12 S1PR1 ZSWIM1 EGR3 DACT1 COLEC11 SBK1 TMOD1 CITED1 RFC3 GSTO1 CXCL6 AGL TFB1M MYZAP NUAK1 FAM186B TMEM37 PTGIS PCDHGB1 ZNF576 STIL MYO18B APOC1 COL3A1 MBOAT1 CYB5D1 NAPRT AKR1B1 SLX9 IL23R LMTK3 SLC2A6 MGP ETS1 TCP11L2 RFX2 PEX3 TNFRSF10D ADGRB2 VCF1 PCDHGA5 PCDHGA3 PRB4 MELTF SLC40A1 WNT3 ZNF595 ETV3 TRAPPC12 IL18 ZNF704 FLNC ITGB8 IMPA2 MMD GPR176 RALB BHLHE40 PCDHGB4 TBC1D3 PCDHGC5 PCDHGA2 NPPA ACP3 TRIOBP KCNH2 PLEKHA2 AGTRAP ADGRG5 LYSMD1 FHOD1 CLSTN2 ZNF641 MEX3B CALHM5 NAMPT TUB SSC5D IGFBP4 BORCS6 LHCGR TGFA PCDHGA11 AJUBA ATP2B4 CTSL CD44 LRIG3 IL18R1 AP3B2 NTS KCTD21 HSPA6 DDIT4L FGFR1 PRR9 TEAD3 CPT1B UAP1 C11orf97 GABBR2 C3orf70 ARHGAP20 VAV1 TGFB2 PGM2 BAALC SH3BP4 ACHE RBMS3 MDGA1 SLC25A34 ACOT6 VWA5A TNFRSF8 ID4 SEMA5A COG1 PLEKHF2 STX1B EHBP1L1 KASH5 PRKCD CTSC AGPAT4 PCDHGB7 EPB41L4B GAMT RFTN1 IRS1 FOSB ECHDC3 CYP2D6 GDF6 GRTP1 HSBP1L1
Column: Table_1.XLSX-differentially_expressed_genes-differentially_expressed_genes
Caption: Click here for additional data file

Genes (92): CENPI SHROOM3 IL23R ZNF566 CYP1B1 TMEM200B TSHZ3 THSD4 MUC4 ZNF574 MATN2 ARHGAP23 ANGPT4 FYN SALL2 TMSB15A RFTN1 BAALC CREB5 FGFR1 MTNR1B MYZAP RBPMS VWA5A CHAC1 SEMA4C ZNF430 DACT1 CALHM5 ZBTB7C MYO7A SPOCD1 GJC1 PAK3 CCDC40 LPIN1 NCALD PCDHGA4 RDH10 JUP ST14 KLF5 MYO18B ZSWIM1 PELI2 PTGIS TUB SLC1A3 HAP1 ARNT2 PPM1J RGS7 ASAP2 BMP4 MMP14 CD207 PMAIP1 SNX18 COL3A1 FAT4 KIAA1217 ZFTA SYPL2 SYDE2 TNFRSF8 CRX AKR7L SGMS2 SERTAD2 WFDC3 TMT1A COL1A2 PHLDB2 KLRK1 PELI1 ANKRD28 SCARA3 PCDHGB5 BARD1 MAFG PRSS35 P3H2 USP44 ANGPT2 NEXN ETS1 ABLIM1 HIVEP1 RTN1 TCF7 CNTFR IRS1
Column: Table_1.XLSX-94_methylation_affcted_genes-94_hypo-methylation-affected_up-regulated_genes
Caption: Click here for additional data file

Genes (105): DUSP16 PPA1 APPL2 TRIB1 NOS2 BHLHE41 KLHL23 EGLN3 CUL4B SMAD6 ZDHHC4 DECR1 LTA4H CTSC GPR176 RAB20 POFUT4 PEX5L GNPDA1 COL8A2 GRAMD1A PITPNA TNFRSF10D SERPINE1 CRISPLD2 NPAS2 STOM BIRC3 LRIG1 DKK3 PCSK6 UCHL1 GDF15 MTNAP1 MAP3K8 DHCR24 FJX1 CASK TRAPPC12 FNIP2 ZNF597 ID2 JUNB S1PR1 MKNK2 DUSP6 EPB41L4B ID3 KCTD12 SLC2A3 ARRDC3 IARS1 ACKR3 SLC6A6 BTG2 TNFRSF11B KLHL15 GRPEL1 INSIG2 PIK3C2B DDIT4 LRIG3 MRPL39 LDHA MYLIP ID1 PRDX6 PDXK ELL2 TOB1 BHLHE40 DNPH1 NEDD9 DKC1 MRPS26 NME1 STC1 SIK1 NFKBIA SDF2L1 TNFAIP3 CARHSP1 ERRFI1 SLC20A1 PNRC1 FOSB IMP3 AVPI1 RANBP6 TNS3 SERPINB9 NR1D1 SHCBP1 SKIL SSX2IP KIAA1586 SDC2 FBXO21 GCAT CD44 ZNF704 TRIM22 VCF1 NR4A2 C2CD2
Column: Table_1.XLSX-miRNA_and_their_target_genes-up-regulated_miRNAs_and_their_target_genes
Caption: Click here for additional data file

Genes (55): EPHA2 PPT2 THBS1 ZNF566 KCNIP2 KLF5 MEX3B ZNF430 ZNF711 ZBTB10 AGPAT4 SLC38A1 PAWR TUBB3 CYP1B1 RAB11FIP4 PPP3R1 HMGA1 PEG10 ANKRD52 COL3A1 ZSWIM6 PELI1 CACNB4 TMT1A SOX4 PCDHGB2 SLC40A1 ABL2 NAB2 NHSL3 MDGA1 SERTAD2 SGSH HIVEP1 SLC9A5 ETS1 RDH10 BMP4 IRS1 TPPP3 VCL ITGB8 SH3BP4 PRKCD NFIB GLCCI1 ATP8B1 RBMS2 TGIF2 AJUBA CIC DSEL FGFR1 CBL
Column: Table_1.XLSX-miRNA_and_their_target_genes-down-regulated_miRNAs_and_their_target_genes
Caption: Click here for additional data file

Genes (13): FGFR1 CYP1B1 IRS1 TMT1A PELI1 BMP4 KLF5 RDH10 COL3A1 ETS1 ZNF430 SERTAD2 ZNF566
Column: Table_1.XLSX-13_final_marker_genes-13_marker_genes_co-regulated_by_down-regulated_miRNAs_and_hypo-DNA_methylation
Caption: Click here for additional data file

Paper: PMC8186667
